Paper: PMC7487185
Source: Rummagene, which extracts columns of genes from supplementary tables. Genes are given as human symbols even where the study used another organism, and not in the table's order.

Column: EC-20-0279.nxml--Gene
Caption: Supplementary material and the different genetic variants and corresponding clinical outcome are shown in **Table 2**  SDHA-D genetic variants and clinical outcomePCCSDHASDHBSDHCSDHD
Genes (5): SDHC, CRYGD, SDHD, SDHB, SDHA
